Paper: PMC13548678
Gene lists read by software from the paper's tables and supplementary files (Rummagene). Names were converted to human gene symbols, whatever the organism studied; row order is not kept.

Column: raon-2026-0042_sm.pdf-9-gene_name
Genes (93): ABCB4, ABHD8, ADAMTS6, ALDH5A1, AMOTL2, APOE, ARAP2, ARHGAP22, ARRDC3, ASB2, ATP8B1, ATP9A, BFSP1, BHLHE41, BIRC7, BMP4, BST2, CD70, CD99, CDH19, CHN2, CHST3, CNOT3, COL16A1, COL19A1, COL5A3, COL9A1, CPNE5, CYFIP2, DSP, EEF1A2, EPB41L4A, FLRT3, FN1, GALNT3, GDF15, GLI2, GLRB, GNAZ, GPR143, GRAMD1B, IGFBP2, IKZF2, IL4R, ISM1, ITGA4, ITIH6, KCNK2, KCNN2, LAMA5, LIFR, LOXL2, LOXL3, MAST1, MECOM, MGAT4A, MGP, MLANA, MLPH, MUC5B, MYB, MYO16, NGFR, NID1, NPDC1, NRCAM, NUP210, OLFM2, PALD1, PCDH17, PCSK1N, PCSK5, PDK4, PKP2, PLXNA2, PRDM7, PRPF31, PTPRZ1, QPCT, RASSF2, SCN1B, SEMA5A, SEPTIN3, SERTAD4, SGK1, SLC5A4, ST3GAL5, STYXL1, SYT1, TNFAIP3, WNT5A, XYLT1, ZNF14

Column: raon-2026-0042_sm.pdf-10-gene_name
Genes (93): AFF2, AFF3, AIM2, AMDHD2, APCDD1, ATP5ME, AXL, BEND7, BICDL1, BOC, CARD14, CASP1, CBS, CDH12, CEP170, CGN, CHCHD6, CNIH3, CTLA4, CXADR, CXXC4, DDR2, DEPP1, DMKN, DST, EDIL3, ELMO1, FHDC1, FREM1, GBP2, GBX2, GNAL, GNRH1, GPRC5B, GRIK2, HRK, IFI27L1, IL7R, ITGA10, ITGA7, KCNN3, LYPD1, MAT1A, MDC1, MDGA2, MMP16, MSRB2, MTMR10, MYOF, NBL1, NNMT, NPIPB3, NREP, PCDH1, PCDH10, PIEZO2, PITPNC1, PKDCC, PLCE1, PLEKHS1, PLXNC1, PRKAA2, PRR5L, PRSS23, PTPRK, RAD17, RASEF, RFTN2, RGS3, RLBP1, RNFT2, RPL26, SCML4, SCN3A, SCRG1, SEMA3D, SHROOM4, SLC26A2, SLC39A4, SLC45A2, SLC7A11, SLCO5A1, SORBS2, SUOX, TCP11L2, TGFA, THBS1, TMEM163, TMEM47, TRIM63, TTYH2, WNK2, ZNF773

Column: raon-2026-0042_sm.pdf-11-gene_name
Genes (79): A2M, B3GALT1, C1QL4, CSF2RA, CTXN1, CYP7B1, DLGAP1, EPHB3, ERBB4, F2R, FAM174B, FAM241B, FAT4, GABRA5, GABRG3, GALNTL6, GLDC, GPC6, IL1RAPL1, INKA1, ITGA1, JAKMIP2, KLHL6, LCTL, LDB2, LGR4, LINGO1, LRRC15, LRRN3, MROH6, MT-ATP8, MYEOV, NCKAP5, NEGR1, NELFE, NELL2, NHS, NRG3, NTM, OLFML2A, PCDH18, PCDH9, PCDHGA1, PCLO, PLA2G6, POU3F1, PRRC2A, PTGER4, REPS2, RGPD2, RGPD6, RNF150, S100A4, SCN5A, SCUBE2, SERPINA5, SLC30A10, SLC35F1, SLC5A3, SLCO3A1, STK32A, SYNM, TCAF2, TENM3, TMEM45A, TPPP, TSPAN10, UNC5C, VSTM2B, WSCD1, WWP2, ZDHHC11B, ZNF136, ZNF155, ZNF16, ZNF292, ZNF703, ZNF716, ZNF804A
